Source: Rummagene, which extracts columns of genes from supplementary tables. Genes are given as human symbols even where the study used another organism, and not in the table's order.

Genes (795): BCAR3, TMEM91, BEAN1, PSD4, TMEM219, SLN, ISM2, SLC41A2, PLOD3, PBXIP1, S100P, MT1H, ZCCHC2, EVA1B, APOC1, FGFRL1, IDH2, DDX60, ADM, NRIP1, CHSY1, STOM, COX6C, HTRA1, ATOSB, TNS3, STAT5A, KCTD12, CRISPLD2, ARSK, ABTB1, GPX3, TVP23B, TAP2, FAM219B, CYP26B1, PDIA2, HELZ2, RAC3, OBSL1, FBXO32, PPFIBP2, TRIM38, ZNF213, ITGB1, PDCD4, PHF11, GPC4, ADAM12, ATP11A, GLMP, ALDH2, HNMT, EPSTI1, NEXN, MT1X, SLC6A11, GGA2, TMSB10, FANCE, ANXA4, MMP14, PSG5, LGMN, NT5E, PARP9, MRLN, ARHGAP45, GRIP1, SLC6A2, CASTOR1, CYS1, CAV1, GBE1, KCNK4, SLC25A19, THBS3, LHFPL6, TET3, SIL1, LNPEP, SEC23A, PSG3, SOS2, JAK1, SH3GLB1, GJA5, NCOA1, TRIM14, PSMB8, TOM1L2, H2AC6, SAT1, MAN1A2, NFYB, LDHD, TMCO4, TIMP2, FLT4, SAMTOR, BACC1, SLC16A9, CCDC159, STAT2, COL4A2, WNT10B, TIAM1, JAM3, IFIT3, DENND1A, IL1RAP, SLC2A11, PARP14, ATOSA, FN1, ITGB8, N4BP3, GPR32, B4GALT4, CD68, CCR1, CTSO, MAN1B1, CD151, BZW2, NOTCH2, UBALD2, VSIR, INPP4B, SERPINB4, GPR78, NUCB2, SYNE3, PTPRE, CSH2, FBXL17, USP43, IRF7, GRAP, DSC2, PPM1L, DNASE2, IFI30, SLC39A8, GALNT1, SLC5A11, NECTIN4, DHRS3, EPOR, CXCR6, GNS, TRAF3, IFI27, FHIP2B, UXS1, ADA, TIMP1, TK2, P3H1, MAPKBP1, TSPAN9, DNAAF9, IL20RA, ATP13A2, HGSNAT, ZNF439, LIMS2, TRAPPC6A, NFIL3, PARP12, IGSF3, BRI3, EBI3, PAG1, ARHGEF2, L3MBTL1, TMEM263, CLEC7A, PLBD1, P4HA2, TRIM9, NEURL2, NR6A1, EPHB3, PXDN, ABHD14A, ASAP3, PPP1R3D, ARL14EPL, NAV1, SERPINB9, SAYSD1, EFEMP1, SEMA4B, PLAC8, TRIM34, TCEAL4, QSOX1, RASGRF2, ALDH3B2, ARL6IP5, TMEM35B, GRB2, PADI1, C1QTNF6, FSTL3, PSMB9, LRRC32, HSPG2, MTCL2, SLCO4A1, SNTB1, TMED7-TICAM2, HS3ST1, DIO2, CBLB, ANTXR2, MYCL, CCDC69, COTL1, ADPRH, ACADVL, BIN2, SPATA13, GM2A, GPC1, BNIP3L, KLF13, RTN4R, ARSA, H2BC5, PLOD1, RRBP1, SUMF2, SDC1, PLCL2, UBE2H, MCAM, PPM1N, PROCR, YIPF2, FOSL2, ACVRL1, GH2, SHF, PRKD3, DENND5B, LGALS3BP, CA2, ITGA5, PAM, NDRG1, IQSEC1, OPN3, KDELR3, CUX1, WFS1, PIM3, REPS2, SLC15A3, MR1, PTH1R, PTGDS, LY6K, HEATR5B, CRYBG3, TPP1, HAGHL, C1orf115, FAM114A1, CD200, CHKB, GPR146, AFAP1, STAT6, CLIC3, NOTUM, FBXL8, PCED1B, PLSCR1, SASH1, ZNF552, CYP11A1, CCNE1, ACSL4, MCRIP1, FAT2, WIPF1, ARHGEF16, SP100, PHYHIP, SERPINB6, SLC2A10, IL10RB, IL17RC, SYDE1, EIF2AK2, STK26, IL1R1, CHPF2, DLX6, LDLRAD3, TEAD3, DNM2, ACAN, EDEM2, GALK1, MGAT5B, CASP4, DSP, PCOLCE2, SPON2, VEPH1, CELA1, IFNAR2, FBN1, SLC8A3, LMO2, TCF7L2, AFF1, CYTIP, CNPY2, LRRC8C, TSC22D3, ZNFX1, MXD4, SCUBE1, DDX60L, CDC42SE2, C1orf54, GRK3, ANGPTL4, AMPD3, TGFBR2, PRKAB2, ADAMTSL4, ARHGAP42, PGF, GBP2, SLC6A4, ELMO1, TLN1, GALC, VWF, PHKA2, SEMA4C, CARD6, ERBB3, SH3PXD2B, NCKAP5L, ERAP1, BTN3A1, HLA-G, TGFB1, ADCY7, SYT17, CHMP1B, FAM81A, APOL2, RAI14, FGFR1, ANKRD24, H2BC12, CALU, DDIT4L, FAM120AOS, TCEAL1, CASQ1, TNFAIP2, ECH1, ABCD1, CGB8, SIAE, H1-2, FLT1, MAP7D3, LIPA, MARVELD1, B3GNT7, DLX5, LYRM9, ADAM8, MOB3A, EFHD2, C1QTNF12, APBB3, SERPINB2, RBM43, PLTP, GNG12, GSDMD, MGAT5, MYCN, IFITM1, IFIH1, HTRA4, MMP25, SERF2, DNASE1L1, TYMP, MT1G, YPEL2, PHLDA2, IRF9, SP110, TRIM22, ESAM, TAF5L, LZTS1, ANKDD1A, MFAP5, PPP4R4, ST6GAL1, SPARC, SDK2, IL17D, PARP10, RET, TTR, NDEL1, FAM174B, LRRC3, RILP, BMP1, SLC39A7, B2M, YPEL5, TLE6, FAM89A, MORF4L2, SLCO1B3, SGSH, DSEL, LIFR, SIDT2, PLA2G10, TLE2, ITGA1, SECISBP2L, ELMO3, RAB8B, MICAL3, AMIGO2, GGCX, CSH1, TFPI, GNG4, FRMD3, PIM1, ARHGAP31, PAPPA, LAMA4, CTSL, CATSPERZ, TLE5, UBE2Q2, TSPAN10, MPPE1, VGLL3, GDPD1, NSF, ICAM3, ANKRD50, EOGT, AXIN1, IL6ST, GCH1, SLC35H1, MAN1C1, FAM43A, BST1, PYCR1, CD276, POLD4, ZNF440, CD63, SLC41A1, CCDC80, ARNT, LVRN, TMC3, GJB7, RGL3, SNAI1, NAGA, KCNK12, ARHGAP24, CPZ, COG6, AP5B1, LPCAT1, DNAJC4, NBPF1, P4HB, DAPP1, DTX3L, CARF, IDH1, CRYL1, CD99L2, SERPINE2, NAGLU, TOM1, CD55, PLOD2, PIPOX, ZBTB42, CMKLR2, TAPBP, GRK5, IGSF8, USP18, ADAP2, CSGALNACT1, RGL2, ZDBF2, ULK1, ELOVL2, VCAN, DHX58, GSTA4, PNCK, FNDC3A, COMT, GRN, SLC25A15, TBC1D1, LYN, TMEM31, SCARB2, TSPO, COL21A1, PDE6H, ERBB2, GAA, CSF2RB, FBLIM1, TMEM59, IL13RA1, EFNB1, MACIR, SERPINB1, YPEL3, TBC1D10A, CD46, GBP1, TARBP1, SMAD3, SOWAHD, NPHP3, SDF4, ST8SIA4, SACK1G, MGAT1, GCNT1, FBLN5, IRF2, H6PD, EVI5L, P4HA1, LY6E, SNX25, PLA2G7, PRCP, CREB3L2, SLC35F5, ADGRG6, FADS3, GCN1, PALM, IFIT5, SCARF2, CD7, RECK, GBP3, NOS2, COPZ2, IFI35, SSR4, ANPEP, ADAMTS20, EVA1A, TMEM200A, HEG1, PLXDC2, EPAS1, CITED2, MFSD11, ALDH3B1, RNF157, PSG2, GRK4, CYRIA, CCNG2, AKT1, HSD3B7, IQSEC2, PFKFB4, TTC39C, SLC27A1, EFNA4, ASCL2, MTSS2, EPB41L3, TAP1, PLIN2, ARSD, B3GALT4, PTK2B, MFAP2, AVEN, PIK3CB, FSTL1, MAML3, MGAT4A, GMIP, FAM110B, KLHL24, ERGIC3, FERMT2, TRADD, COL4A1, MT1F, KLHL5, DEF6, RBM24, SLC16A3, CRISPLD1, DIP2B, PLXNB2, CLN5, SEPTIN3, CYFIP2, CCDC134, SYBU, NTN4, PLB1, TECPR1, SLC16A4, H2BC21, COL27A1, BGN, MX1, TFAP2A, STAT1, MYL4, DEPDC7, CPM, PRSS8, CEACAM1, GSDME, PCTP, OCEL1, TINCR, ABCC10, CALHM2, PLEKHO2, AK5, PTEN, NCSTN, MEX3B, CKAP4, RTN2, SYNE1, SEC24D, HBP1, CHRM5, PLCE1, ANO7, TRIM25, CILK1, LOXL1, CDKN1C, TACR3, HUNK, GLIPR1, CCDC78, FHOD3, SYT12, EFNA1, CMTM3, GPT2, SLC39A6, CPED1, VASP, FAM78A, TMEM134, MST1, GALNT2, PPIC, CHST7, HS6ST1, MGAT3, C1orf105, BTN3A2, ENG, PDIA5, MAMDC2, ATP6V1B1, SGCB, APOBEC2, PDE4DIP, CCDC71L, TIGD2, PSMB10, FGFR3, ZBTB10, LGR4, IGFBP2, OTUD3, PXDC1, IZUMO4, RAP2B, PTPRF, GPATCH11, SESTD1, TMEM45A, IGFL3, PCMTD1, FRAT2, PLA2G6, AMZ1, LEP, APOL6, PDCD1LG2, GCM1, KIFAP3, SLC6A19, PITPNM2, DHRS12, WNT7A, CEBPB, C2orf72, CREBRF, FKBP9, UBA7, PRKAG2, SPDYC, HLA-E, ANKRD13A, MIDN, AIF1L, PSG6, AFAP1L1, MBNL2, PCSK6, SEMA7A, APBB1IP, MMP2, DOCK5, HAPLN3, AP3S1, UBASH3B, ITM2B, ARPC1B, PELO, CDK7, ARRDC3, CNPY3, PPARG, MREG, ITPRIP, PCSK5, GRHL1, DENND2A, GPC3, RIGI, SIPA1L2, PLCD4, TPRG1L, MILR1, TMED3, PID1, MAPK12, COXFA4L3, ZG16B, DPP10, CDHR1, WWTR1, CORO6, WDR86, WIPI1, B4GALT7, TANK, NPR1, CIMAP1B, FMR1, MMP11, CALHM3, ADAM19, PRUNE2, RAP2C, CDK19, HDAC5, IFIT1
Column: pnas.2115709119.sd02.xlsx-Sheet1-Dataset_S2_833_EVT-upregulated_gene_set

Genes (805): H1-2, GASK1A, SRCIN1, TMEM63A, NATD1, DENND2D, GRN, CXCL1, RHOV, CSAD, MMD, ALPP, GM2A, DPEP2, MKNK2, H1-4, H2BC5, PIK3C2B, PSCA, HES2, JUND, H4C8, C11orf91, CDO1, TMC6, TMPRSS9, BPGM, EBI3, ITGB3, TFF1, SLC2A11, C20orf141, RASIP1, RMDN3, FAM47E, FBLN5, ODAPH, GALT, DAB2, CLIP4, SUSD2, NIBAN2, C9, FGF21, CD200, GPC3, IGDCC4, ELK1, EVA1A, YIPF2, ERBB3, DLGAP1, MOB3C, RASA4, ENTPD1, CLNK, HSD17B1, ST3GAL1, SMPDL3B, BASP1, EFS, ANGPTL4, SPDYC, CARD14, ASB2, RGL2, ARHGEF10L, CLIP2, RCN1, FER1L5, MT1X, PSG8, IRF2BP2, RYBP, CLMB, ACADVL, ACSL4, TMEM134, TM4SF1, FAM47E-STBD1, FUT3, BATF, TOM1, NRBF2, SYT12, LBP, PDXK, FAM107B, HOMER2, LZTS3, RORC, GADD45G, MT1H, CST1, IL1RAP, PHYHIP, SEZ6, CEBPB, KRT81, PCP4, CGREF1, SERINC3, SYNPO2L, HTRA4, CDKN1A, STRA6, MOCOS, CSF1R, CGA, GLRX, GSDMD, SAA1, LIFR, SH3TC2, ELMOD3, TFPI2, ACER2, DLG5, FKBP2, HOPX, PTPN21, HDAC5, SYDE1, H2AC8, H2AC17, TRIM55, FAM25A, TRAPPC14, RIPOR2, ERV3-1, FURIN, IGSF5, CCL27, CARD16, LDHD, MT1G, TBC1D10A, CISH, LEP, EPS8L1, TRIM34, ZBED6, CALCOCO1, BAZ2B, GARIN1B, SPATA9, GPT2, KCNJ2, MROH6, TNFRSF10B, SLC6A15, CRYAB, CGB2, H4C9, MFSD12, PHYHIPL, ABCC3, MUCL1, ERVV-1, TCHHL1, FBRS, PGF, GPNMB, GNPTG, CYP1A1, ITPRIPL2, TUB, BMP1, ANGPT2, SAT1, INPPL1, NOS3, PLAC1, MBD6, EGFR, ITGA5, TNFSF12, SOS2, PLIN4, CSF2RB, IL11RA, CGB7, ABHD4, GLMP, GRIP1, MLLT6, TEAD3, MFAP2, SMAD7, HSBP1L1, CBLB, CBFA2T3, LEMD1, TMEM200A, FAM156A, SLC38A2, SDC1, ALOX5, ANO7, PIPOX, C8G, ARNT2, APOC1, GRK5, ANO1, NCCRP1, MMP11, DNASE1L1, XDH, ENO3, TLE5, ATG16L2, SLC6A4, GCM1, OAF, CLMN, NUCB2, COMT, SLC31A2, PILRB, KCP, ARHGAP24, PSG4, CST6, FMNL1, SHANK2, SLC8B1, RBBP6, CSH1, FRAT2, ITPRIP, AZIN1, MYDGF, OPHN1, ACVRL1, ANKRD33, HYAL1, H2AC25, HPN, PLSCR4, ABHD8, ITGA1, B3GALT4, TLE6, CASP4, KLHL24, KISS1, AHR, CPS1, HSPB8, ADPRH, MRGPRE, IGFL3, CLIC3, SH3BP2, CTDSP1, PTGDS, GRAMD2B, METRNL, SYVN1, MLPH, UNC13D, MYO18A, CCK, ACACB, SORBS1, CBX7, PTS, AFF1, NECTIN3, DUSP4, GNS, BGN, NUFIP2, ITIH4, TINAGL1, MOAP1, GPR32, ADAMTS6, ELL2, USP43, BTD, N4BP3, RAP1GAP, NFE2, PRSS27, ARHGEF16, SEPTIN3, PNPLA3, CHRNE, POU2F3, HBP1, LHB, STAT4, CLIC5, GLUL, TBX3, CCDC9B, LCE5A, COBLL1, PLXNA3, CD55, TREM1, ZNF117, MAN1A2, ABCB1, CYB5D2, NECTIN4, PLA2G4C, ERBB2, SH2D7, CCNDBP1, RAB11FIP5, YPEL4, SMIM5, MZF1, ATG2A, CFAP99, OXLD1, BBC3, SLC11A1, TGFB1, SPDYE8, HSPB1, ATOSA, LRRC69, ULK1, PTGFRN, ZNF76, ZBTB38, SLC6A3, GABRR2, SERPINE1, PTEN, PAPPA2, LDB1, GDPD5, RILP, ZNF703, HRH1, ACSS1, C1orf115, LY6D, MAFK, THBD, MMP12, GRB7, PRSS57, GFPT2, GRINA, LBHD1, TPP1, C2orf72, ECM1, PCDH1, GABARAPL1, MUC20, MBD2, COLQ, KLHL5, AIFM3, CHSY1, SLC25A25, PAQR7, GGT5, GOLT1A, IP6K3, PSD4, HSH2D, INHA, H2AC6, CSGALNACT1, FSTL3, HOMER3, ABHD17C, NCF1, FAM114A1, ARRDC2, SUSD6, STK17A, OBSL1, FCSK, VSIG2, TFPI, SUMF2, RASA1, CREBRF, TMEM86A, H3C4, GJB7, APBA3, DACT2, CSHL1, CSF3R, FLT1, TTR, NT5E, INSR, MGAT1, ADCY7, ATOSB, SLC6A2, LRP8, TMED3, THEM5, NEURL1, ZSCAN4, MFSD6, OVGP1, KATNBL1, TMEM150A, PLA2G2F, GSTA4, STAT5A, EHD1, H4C4, STEAP4, ANG, FNDC3A, GDF15, CLIP1, ST3GAL4, LTBP3, PSG9, DNAJC1, PSG11, TRIM22, FDX1, APOBEC2, NPR1, EVA1B, BTG1, S100A9, CFB, UGT1A7, CXXC5, IFITM2, TIMP2, RHOBTB3, KIF17, PHETA1, HSD3B7, VGLL3, PGAP3, TMEM139, MYBPH, PLIN5, HTRA1, SH2D5, LRIF1, DHRS2, CYP1B1, ALPK3, MICALL2, TENT5A, TINCR, RHOBTB1, LGALS14, SOCS2, TMEM140, C11orf68, CPZ, H2BC17, C10orf90, KDM7A, FAAH, LNX1, RAPGEF3, ING4, H2BC21, H3C6, SYT17, SYNPO, FBLN1, GULP1, DNAJB9, URGCP, LYPD5, TMEM268, ERLN, SMIM22, STK40, OSMR, ZC3H11A, SLC20A1, RNF103, TPRA1, LAIR2, ATP13A2, CKMT1A, THBS3, PNMT, PNPLA2, ADAMTS20, MRGPRG, HEXIM1, CALHM2, SLC43A2, EXTL1, SEMA4A, CSH2, H1-3, SGPP2, APOL2, SPIRE2, PRLR, DLX4, BCL2, CRELD2, OTOF, PLAAT5, HID1, MAN1C1, FUT1, FAM171B, SLC16A4, GDPD1, MORN3, NHLRC1, KRT86, LGALS13, XKRX, PLCXD2, FST, PGCKA1, PIM3, SLC37A1, EPS8L2, MMP15, PRKCE, ZC2HC1C, KYNU, UNC5CL, ENG, SLC30A2, CGB5, RELL2, DAPK1, SIL1, PSG3, CD99L2, MYLIP, TCHH, DYSF, ZNF292, SLC25A35, MCFD2, ANTXR2, ZNF554, FAM131A, ALPL, QSOX1, ANK3, IZUMO1, PTAFR, PDLIM2, USF2, FHDC1, VPS9D1, TMCO4, TECR, ZDHHC1, H2BC26, TMEM229B, GUSB, ZFAT, UBALD2, ADGRG6, H2BC12, TGFBR3, FAM167A, MYO1A, CTSD, MIDN, LRG1, ZSWIM4, TTPA, AKAP19, GALNT2, CHODL, ABTB1, IER2, NMB, NCMAP, NCOA3, BLACAT1, ACSBG2, TMEM80, PDZD2, CGB8, SIAH1, H4C5, SRSF5, HACL2, ADAM12, TACC2, DLL4, FRAT1, DVL3, CGB1, CRISPLD1, MAFF, KAZN, MYH6, MAOA, PSG5, H4C16, LPIN2, CEP68, GPANK1, KIAA1671, SPATA13, DHX32, ADM, AP5B1, PHKG2, TRIM40, PPP1R15B, DNASE1, MAP3K8, SGSM1, ID3, SURF1, ANKRD13A, H2BC15, PGAP6, TIGD2, PAPPA, ASS1, PSG1, JHY, KMO, JUNB, CTSA, IL27, TMPRSS3, ACKR3, ENDOU, PXDC1, LNPEP, CDNF, ITM2B, TBC1D20, POU5F1, RTEL1, TMEM106A, WNK2, SIDT2, CNPY2, STX1B, STARD8, MC1R, KCNS3, HSD11B2, ELF3, GRAMD1A, FHIP2B, SLC16A5, PLEKHH1, ELMO1, CYP19A1, UNKL, NTN1, OTOGL, TRIM25, CD59, GLDN, C1QTNF1, UBALD1, CD63, S100P, YPEL2, OCEL1, SLC16A3, VIPR1, SAA2, ATP11A, GBA1, SEMA3B, FUCA1, TSPAN10, PIK3AP1, SPARC, EXPH5, TLCD2, TRPV6, SLC26A6, HSD3B1, WDR45, RENBP, FICD, CFAP251, CDK5RAP3, CALHM3, MTNR1B, GPR78, TK2, RNF103-CHMP3, PCDH12, STAT5B, STX10, PAEP, MAP1LC3B, DHRS13, NLRP10, CPEB4, PLEKHO2, CYRIA, ZNF468, SEMA7A, PRKCZ, THSD4, GREM2, TFAP2A, DNMT3A, WIPI1, CLCN7, CLDN9, PTPRR, EGFL7, H2AC11, COL28A1, RAB4B, KCNE5, NIPAL3, MZB1, ACP5, EPAS1, GH2, DERL3, PSG6, POSTN, TLE2, VSIR, SQSTM1, PTPRCAP, PGC, ACBD4, DDIT3, CYTH3, SERPINB2, DUSP5, ARSD, C10orf95, MTMR10, ADHFE1, CORO6, TMED7-TICAM2, CRCT1, CEP85, P4HTM, PLIN2, CCL28, TMEM74B, JSRP1, FADS3, IFI30, ISG20, SLC39A8, CEACAM1, S100A7, LGMN, CMKLR2, TTYH1, WDR13, P2RX2, RAI14, STX11, INSL4, TGM2, TAC3, PORCN, PDCD4, NMRK2, SSR4, ATP6AP1, TMEM225B, CPD, CEBPA, GSTA3, GBA2, ANKRD9, MFSD2A, PRRG2, FBLIM1, SVEP1, MLXIPL, FAM43A, SH3GLB2, ESAM, MAP1LC3A, TREML2, TIPE1, RRBP1, PSG2, IFT20, SAMD10, ZNF83, IRS2, CDC42EP1, ALDH3B2, CYP11A1, CDYL2, MTMR4, ATP10D
Column: pnas.2115709119.sd03.xlsx-Sheet1-Dataset_S3_911_ST-upregulated_gene_set

Genes (72): TBC1D13, IFITM2, SOX2, MYBL2, NODAL, IL6ST, MYCN, MLLT6, TCEA3, MAP4K4, PHC1, TRIM25, GJB3, FBXO15, CAMK2N1, CMKLR2, POU5F1, DLL1, EVX1, JAM2, CRMP1, CBX1, UPP1, KLF2, CRIPTO, MSH6, HOXB13, COBL, TBL1XR1, DYRK3, FN1, GPA33, SOX13, LRRC2, ANP32A, PPP1R15B, CD38, ZFP42, ZFP36L1, PLSCR1, TPD52, CHD9, LEFTY2, RHOF, REST, AGTRAP, ZIC5, RPS19, CBX7, UCK2, ZIC2, NANOG, DST, SLC20A1, NFKBIA, KLF9, KIFC3, SOCS2, TCF3, SFRP1, RARG, PIPOX, SPRY2, TRIB3, CASQ2, RBBP5, SULF2, ASXL1, SOCS3, GJA1, RBM14, ITGA9
Column: pnas.2115709119.sd01.xlsx-Table_S3-Dataset_S1_Cell_type-specific_gene_sets

Genes (86): FADS3, VGLL1, MTUS2, PTGES, PKIB, KRT8, ENPEP, GRHL1, PSD4, ITGB4, RPS6KA4, ABCG2, CD47, ATP12A, CHPT1, PLAC8, MBNL3, MYO5B, ADCY7, FGF18, SLC30A2, SP6, KRT18, PGF, PTPN3, SH3TC1, LY6G6C, WNT7A, ACER2, TSPAN15, PDGFC, C1QTNF6, PSCA, MTUS1, RIN3, CDYL2, S100P, SLC44A3, MET, SPDEF, DLX3, AHSP, C6orf141, GATA3, OGFRL1, SLC34A2, GATA2, RARRES1, MPP1, ANKS1A, STS, SYNJ2, STARD10, XAGE3, PLEKHA6, TRIM29, SLC15A2, KRT80, FGF1, INSL4, S100A4, MGLL, DLX5, EGFR, CSGALNACT1, TFAP2A, NOTUM, PIEZO1, CAST, MYO7A, CLDN3, PKD1L2, RAB25, ZFAT, MAGEA8, SLC12A3, TACSTD2, MRGPRX1, TMC5, SERPINB9, ASCL2, ATP8B1, LEP, SLC16A13, SLC19A3, HSD3B1
Column: pnas.2115709119.sd01.xlsx-Table_S3-Unnamed_1

Genes (191): TRNP1, PDE1C, SMIM10L2B, NDNF, ODAM, NELL1, MUC12, COL9A3, ZNF785, CAMK1G, XKR7, HOXB6, FBXO2, ELMOD1, HAND1, HMGA2, RIMBP2, CACNA1H, CA11, CDH2, CDON, TAFA5, RBFOX1, KNDC1, UAP1L1, ZC3H12B, PTCHD1, DIRAS2, ARHGAP40, SEMA3C, COL12A1, PLD5, MUC4, VTCN1, EFNB3, CTNND2, MAGEL2, NRTN, NUDT10, WNT10B, MYOZ1, SORL1, GALNT13, SHF, PIEZO2, TEX15, TENM4, DMKN, EDN1, KLF12, CRTAC1, NEO1, GPC5, DRC11, PLSCR5, ADRA1B, P3H3, CGREF1, LRRN4, WNT6, SHISA2, POSTN, PCDH7, ANO9, KIAA1614, WNK3, MTUS2, CDK14, WNT5B, CXADR, LRRN1, MATN2, ERBB4, CPNE5, ZFYVE28, TUB, RAB37, CTF1, PKDCC, RGS4, TMEM130, GPC6, TTC39C, LPAR2, SHISA9, CNTN1, BNC1, TNC, CNN1, CBARP, XKR6, FGD1, SALL2, KCNN2, PSD, TMEM98, RFLNA, DLGAP1, MACROH2A2, RNF180, ARHGEF19, LEF1, SMPD3, MRGPRF, RSPO1, FGF11, TNNT1, GARNL3, PDGFC, GABRP, CA3, GABRA5, DIXDC1, MAP3K21, AXL, CLDN15, CPT1C, BICD1, LDOC1, CADPS2, FBN3, GNB3, GPR162, TIGD1, BRSK1, MSI1, GALNT14, OXTR, IGFL2, GPR161, GUCA1A, SLIT3, FAM171A1, AGRN, OSBPL5, ROR2, LRRTM4, ADAM11, CRABP1, LYPD6B, PCDH9, TMOD2, ASPHD1, SPHK1, NOL4, MYRF, CERS4, GNAZ, CCDC24, PODXL, ADAMTS3, FAM110C, LRFN1, KCNMA1, NXPH2, C14orf132, EVC, UNC5D, RIMS2, ZNF516, TSPOAP1, PRELID2, FREM1, CSRNP3, ALPK2, SEZ6L2, ITGB6, RCAN1, WFDC2, MYO3A, SARDH, GDAP1, IGLON5, SOX9, HAAO, CDH10, COL23A1, DYNC2H1, DOCK3, ME1, KHDC1, GPR173, PCDH19, DDR2, ZNF804A, SMTNL2, DLK2, PDE6B, PPFIA3, KIF26A, MUC16
Column: pnas.2115709119.sd01.xlsx-Table_S3-Unnamed_2

Paper: PMC9171790
